Paper: PMC11101681 (part 18 of 25)
Source: Rummagene, which extracts columns of genes from supplementary tables. Genes are given as human symbols even where the study used another organism, and not in the table's order.

Column: mmc10.xlsx-SAINT_NT_Analysis_ASF1A_vs_GFP-PreyGene
Genes (1820): LRRC59 STX12 SET ACAD9 BOD1L1 EMC4 TBCB FN3KRP TMTC3 LDHA TRIP11 VIM DYNC1H1 CIAPIN1 POLR3B ARL8A IKBKB EDC4 MAZ LRPPRC VAMP3 AARS2 MCM3AP ACTR3 SYNGR2 PGAM5 SLC25A5 MAP1B HSP90AA1 DHX33 RBSN SKIC2 RAB14 KIF23 RAB5C PGM3 HIBCH STK26 CUL1 MAPRE1 VTA1 FHL1 PSMD11 PRR14L CEBPZ PELP1 NDUFS3 EHD4 CCNB1 HSPA1A KIF13B TP53BP1 ACTR1A CWF19L1 RPL34 SLFN11 NFATC2IP MORC2 ACACA RIC8A SNRPE BRD4 POLDIP2 MAPK15 SEC31A KARS1 HMGCS1 UGDH SUGP2 GNAI3 MRPL21 PC EIF4G2 SCCPDH SGPL1 RPS3A SCO1 DCUN1D4 CAMSAP1 HK1 NAT10 NCOA2 TALDO1 MPDU1 SALL2 CCDC47 PRMT5 EEF1A1 APEX1 KRI1 BCAT2 NPTN AKAP9 SNTB2 SMARCA5 SLC4A1AP IPO9 MDN1 SNRPB BCLAF1 NT5C2 DDX55 COIL KAT7 HAT1 FSCN1 POGZ CYB5R3 KRT18 CORO1C GK HSPA4L ATP1B1 RDX MOGS YWHAQ RHOG ELOA TMX1 S100A9 FDPS TRIP12 HNRNPF OAT GOLGB1 CARS1 DHCR7 FRYL RDH14 EEF2 AQR ATP2B1 NAP1L1 CCT5 NCAPG CUL5 ZNF687 VAT1 OTUB1 TPX2 DNAJB1 CFAP69 SRRM2 ATP6V1H PRPF38B TST DRG1 PTPA NNT SF3B1 CHAF1A ARHGAP1 VCL SARM1 ALDOA YWHAB SAFB2 UBA6 ATP5MG CAD CHAMP1 PSMD3 ATP1A1 MTA2 ACLY TMEM205 ARFGAP1 ANKRD26 MIPEP SAP130 TUBGCP3 TFIP11 SATB1 HMGB1 ARHGEF2 SDHB STRBP ARPC4 COL6A3 GCN1 VRK1 MTCH2 MTHFD1 RPS29 RPL17 BMS1 SKIC8 TRMT10C GCLC CTTN GPX8 LANCL1 ESF1 DVL1 THEM6 DYNLL1 HSPH1 RAB5B PSMB1 FARSB GPD2 ASF1A GPS2 EMC7 DPYSL5 ADAR ATP1B3 NPM1 LAMP1 HPRT1 INTS12 KIF13A DDX6 RPS27 PRRC2C MYH14 PGAM1 COA3 PAICS XPNPEP1 PPP6C TUBG1 SERPINB1 GLUD1 CYCS NBN HSP90B1 VPS16 RAB13 CUL4A RAB18 MRPS30 CARS2 GSTZ1 ORC4 PSMG1 SF3A1 ALDH3A2 PPP5C LTA4H DDX39A KYAT3 ERO1A RRM2 ADD1 PUF60 RHOA CISD2 BRIP1 HCFC1 AAR2 UFL1 EIF3M NIP7 RCL1 NDRG3 HIRIP3 ABCE1 SYNCRIP SHMT2 MTA1 GSTO1 EIF3D UQCRC1 RAB4A KIFBP USP19 SRPRA FAM120A ZC3H4 ACSL3 BZW1 PDK1 CHMP4B PRMT1 RRP8 GCLM DHX30 NOL10 CDK4 UQCRQ MCM6 PIP4K2A DPM1 RPL14 RPRD2 MACROH2A1 TSFM EP400 HNRNPU ZBTB2 UROD ATAD5 AHNAK MAGT1 MTHFD1L PSME1 RFC2 COPS8 YKT6 USP14 SNRPD2 TMT1A DDX17 MORC3 TUBB2B AP3B1 UNK WDR36 EIF4E PSMA2 PEBP1 BPTF TLN1 RBMX RPS6KA3 CDCA2 COQ8A BLTP3A PSMD7 SPART SMC1A RPA3 SLC25A3 BCS1L IPO5 NOL11 PRRC2B GDI1 DDX42 RPL37A RPL32 TNIK RTN3 PNO1 PPA1 SNAP23 SRPRB H1-4 PREP TTLL4 CDK5 COPB1 DDX39B OGT GTF2F1 MCM5 RPL4 HNRNPC PICALM NUP160 LUC7L3 NCBP1 FAF1 LONP1 ABCF2 CLUH TMED7 HADHB HSPA8 EPHX1 WDR70 SCAMP3 TSN YME1L1 GLE1 ST13 MDH2 RALA FLOT1 EIF3A DHX16 ETF1 WARS2 VCPIP1 CGN SIN3A CAP1 EIF3B HDHD5 SSRP1 AGPS TMEM97 SFN METTL1 SAE1 NOP2 STT3A IPO8 KLHDC4 TRIM25 EIF2AK3 RACK1 AP3S1 TP53RK SNX27 ME2 ANO5 PPIA OTULIN PPWD1 GPKOW EXOC5 PSMB5 ORC2 AP2M1 PSME3 CHID1 EBNA1BP2 EXOSC3 PRKCI SLC25A4 HEATR1 SMU1 DCPH1 UTP6 CLASP2 THOC1 WIZ MCM3 UBTF TUBGCP2 SON DVL2 FXR1 EFTUD2 BIRC6 USP24 COPA HDLBP PTPMT1 PIK3C3 YARS1 CLTC ESRRA PFKP HLCS YWHAZ DCXR RPS5 SRPK1 RBBP7 CDC73 WDFY1 BZW2 CIP2A NSD3 PARN VPS45 VAPB DST PSMD14 PNP ARF4 CAMK2D AHCTF1 CSK HK2 CEP170 GLG1 KIF1A RPL30 BTAF1 SEC23A ATP5F1B ERH RPN2 MYO1D PPIL1 RPAP3 USP47 STEAP3 HSPA9 CHAF1B NSDHL SDE2 ACTC1 TRAF3 RPL26 DKC1 FECH EXOSC5 RCC1 SCAF1 NSF HNRNPH1 PSAT1 PPFIA1 GSK3A PPP2R5C CSTF2T ATP5F1A FLYWCH2 RBM14 VPS35 CHORDC1 AURKB GOT2 LEMD3 TPP2 GDI2 GLDC BTF3L4 PPM1G PRC1 UBAC2 TLK1 LARS1 XIRP2 FARSA EIF2AK2 ANXA5 SMS ZNF451 ARHGEF12 ANP32B AKR1A1 TXNRD1 XPO7 PRPF3 PRKCA OSBPL11 ZMPSTE24 YTHDF2 NCOR2 HACL1 MTARC1 XRCC5 UGGT1 USP10 POGLUT2 RPS3 CBS JUP POLA1 NCAPG2 GMPS MCCC2 PPP1CC NASP RPL22 ACTN4 CDAN1 SRBD1 KAT6A COMT ZNF280C BRIX1 SIRT2 MB21D2 DDX52 PCNP KCTD12 MAVS THRAP3 AAAS POFUT1 SULT1A1 TOR1A ZMYM3 USP7 RPS23 MARK2 SF1 FMR1 AKR1B1 OGA ZNF292 SEC62 HADHA ADNP ESD ATP2A2 PAK4 ABI3BP PSMC1 PKN2 RFC1 WDR11 FANCI NELFA GLO1 RTCA NUP85 AP1M1 STAT5B PDIA3 TOMM40 RRP1B GFM1 PRPF38A CLIC1 DCUN1D5 ALDH2 ALG5 ANXA6 XPO1 MYH10 NSFL1C KPNA2 PRIM2 TP53 WARS1 DCD TMEM165 SMARCAD1 ARL8B ELAVL1 MAP4 KMT2A SEC23B FKBP5 PALLD EML4 ZMYM2 RPS11 SNX2 NSUN2 EIF5A WBP11 TNXB DCAKD SFXN1 RPSA UBE2N KIF20B RBM10 ARGLU1 BSG ATP6V1A CNDP2 ILF2 RPS6KA1 RBM4 ERMP1 MSH3 SF3A3 SWAP70 SOAT1 BCKDK ACTR1B LMAN2L IPO4 MACF1 OCIAD2 PLS1 STAG2 SETX WASHC4 MRE11 SSR1 MCM7 NAPA VARS1 TYMS TRAF5 RPS25 STK38 CYRIB TRAPPC3 HNRNPA3 SNRPC AP2A2 CENPV CCT3 IARS1 NUP210 PARP1 TARS1 MRPS2 AK2 DSG1 CUL3 AARS1 STK39 CMAS PSMA6 PKN1 USP48 PCYOX1 CSTF2 PPIB SUPT6H CERS2 ARFGAP2 EMC1 MAGED2 FXR2 PHF3 ZCCHC3 HACL2 MAP1LC3B AHCY NIFK ZDBF2 UTP14A PDCD4 BLVRA PAFAH1B1 DAP3 PHGDH IGF2BP1 UTP15 SART3 FAM162A NELFCD RRP1 PLOD2 PTBP3 HACD3 DARS2 RAB2A NACC1 RPL36 ASCC3 VPS26A ACSS1 PES1 CYFIP1 CTPS1 MFF AGL NOP58 CDK5RAP1 GSK3B PDIA4 PCCA NKRF EXOSC10 LRRC40 NDUFS2 ELMOD2 NCKAP1 URB2 NCAPD2 RPL10A NR3C1 OCIAD1 VPS13D RANBP2 CSTF3 SAP30BP PPP2CA IST1 ILF3 PPAN GTF2F2 PTRH2 TAOK1 SRCAP IPO7 SEC24C MAST4 RAD50 CCNT1 ZNF250 SNX5 HNRNPA1 PRPS1 DDOST FLNB IKBIP NRDC COPS7A ZRANB2 PSMD6 CCAR1 EIF2S3 PAIP1 RFC4 RPL38 ATRX PIKFYVE LPCAT3 FDFT1 PHF21A PPP2R5D SNU13 NDUFA9 ACTR2 DPYSL2 CBX3 FKBP4 TMPO NARS1 GPRIN3 WRNIP1 ABCB10 MPG EIF2A RFC5 PRPF31 PDS5A SRP14 CUL4B FIP1L1 EMG1 NOC2L SYMPK SPTBN1 ATIC DMXL1 CHD8 CBR1 PWP2 PRPSAP2 MSH2 GALNT2 HINT1 EIF3F ARCN1 PPP1R12A NAA25 CRACD CDK5RAP3 PDCD11 RPS7 ARID1B RECQL LCP1 RAB3GAP1 FBL HNRNPM NLRP1 PABPC4 UBE2S DDX54 RPL18A KMT2D PSME2 TTLL12 PPP1R9A GLS SORCS2 KIF5B PDCD10 ADH5 USP39 LCLAT1 EIF3E SMC4 RER1 PFKM NOL6 SUPT16H CPSF3 ATG2B LAMTOR1 RAB7A RPS18 MCM4 FKBP8 RPS20 EZR LARS2 RAB11B ABCF1 CKB CDK1 SLC25A11 WDHD1 RPS26 SURF4 KDM3B PRKAA1 NUDC SPCS3 NXF1 MLEC ELOB TRMT1 UTRN SRSF11 PRPF8 H2AZ2 SYNE2 UBN2 GNL1 CDK12 ACAP2 UBE2M AGPAT1 STT3B TMEM43 EXOC4 ANXA1 AIFM1 USP9X UNC45A EXOC1 ARIH2 PRAF2 PIAS2 SQOR TOP2B OSBP CABIN1 MDH1 ARID3B IQGAP1 DDX10 NAA15 TOP1 PLRG1 SCYL2 PITPNA SLU7 RAB5A ESYT2 RPL7L1 PRPF6 CAND1 RBM17 COPG1 PDS5B CYC1 FBXO4 VAPA RBM26 PKM SEC13 STMN1 GAPDH YWHAH MMUT GTPBP4 HJURP PUS7 UTP18 ERLIN2 NUCKS1 PFKL NAMPT TIMM44 UBR4 SLC3A2 RPL11 PRIM1 ARF6 MSH6 FOXK1 TOMM22 EIF3K CDC42 ESYT1 PSMC4 DNAH11 KPNA3 PRDX1 SF3B3 SEC11A COG2 PRPSAP1 MRPS24 UBA1 NUP205 DLD EIF3L DDX5 RPS9 SAMM50 PIGS RPL27 EMD EIF2B1 MSN NMT1 CPNE1 FHOD1 CNP CNOT1 SND1 SLK ESS2 SMG9 LETM1 KIAA1671 EXOSC9 PSMD12 ACADVL AP3D1 RRP12 DARS1 PAPOLA PSMD13 ANP32A KMT2C BRAF RPL28 FASTKD4 RPS27L SLC7A5 RPL13 ILKAP NCOA3 GPN1 IRS4 SMAD2 PHB1 RPL8 RPS8 XRN2 CCZ1 WDR75 ZC3H14 ABTB2 ATP5MF EIF5B PTPN23 SORD WDR3 DNTTIP2 MTCH1 P4HB DNMT1 ZFR GDPD1 TOE1 SRP68 YWHAG CAPN2 JMJD1C SRM UGP2 SMARCA2 ZNF384 POLDIP3 DRG2 GET4 MACROD1 MCM2 COX4I1 GART SLC7A1 MYO1C NFRKB DYNC1LI2 CDK13 CAPZA1 MLLT6 DICER1 RCC2 CTH GSPT1 PSMD2 HNRNPA2B1 TNPO1 LRIF1 RPS2 NONO WDR24 PGK1 TCP1 LMAN1 TOR1AIP1 PCIF1 BCCIP CCT6A HIGD1A PRDX2 ARPC2 TCF20 MYO1B GNA11 KIAA2013 TCOF1 SFPQ AKAP1 SACM1L IK PRPF4 AP1G1 CCT4 HNRNPAB MTDH PTCD3 ACACB SLC16A1 ATXN2L PTBP1 ARL6IP5 RAB35 WNK1 RPL35 TK1 MAPK1 LIN54 PSMB3 PPP2R1A GANAB GNL2 HSPD1 VAMP7 PRKDC XAB2 TBC1D24 COPS5 RPL7 PTPN1 GSTM3 SUMO2 SAR1A CARM1 AMPD2 DHX29 CKAP5 HIRA MTX1 RPL12 SUCLA2 AHSA1 SRSF3 WDR43 BROX CASP8 GATAD2B CLINT1 CNOT9 DDRGK1 SHROOM3 CPNE3 TSLIG3A SFXN4 MRPL48 RABGGTB SNRPD1 SLC25A10 CANX RSL1D1 SMC3 NUCLEOLIN GTSE1 PDCD5 ARID1A DIDO1 PTBP2 MED27 CKAP4 GNPNAT1 RSRC2 NSUN4 SNRPD3 TOMM34 NDC1 GMPPB PRRC2A IRAK1 GPI ANKS1A PPP1CA DHX15 CCT7 PGM2 VPS13C KHSRP SMARCA1 TOMM7 EIF3H AFG2A PFN1 ARF3 BRI3BP SFXN3 TIMM50 PLS3 RABL6 ZSWIM8 RPL23A STK11IP FTSJ3 CFDP1 HELZ HSP90AB1 CCDC22 EIF3J MED1 TRIM28 RAB10 RPL29 ECPAS SMCHD1 TOX4 RPL19 SART1 SHMT1 NUP153 RPL5 RRP9 MKI67 PRDX6 H1-2 TRIM33 ZNF655 IGF2BP3 RPF2 ERCC5 MVK ATP6V0A1 PRKAG1 TBL3 PCBP2 CTR9 HM13 TCERG1 RNMT CRNKL1 LRWD1 SNF8 PDCD6 RPS16 NOB1 PPP2R2A RTN4 EFCAB6 RPN1 ECH1 DAD1 MPP1 HSPBP1 YTHDF3 TSR1 PAK2 PSMC2 XRCC6 HSD17B12 ZNF638 PYGB LLGL1 PFAS DHX9 CACYBP DNAAF5 FEN1 ACO2 LTN1 HUWE1 APRT ARPC3 DSP NF1 PSMD4 TRIP13 PYGL SEC61A1 JAGN1 HAUS6 MAP2K1 RAB1A SAFB ZHX1 CAPN1 PITRM1 ARMC1 ENO1 POLD1 LIG1 CDKN2AIP SEC22B MTREX TPD52L2 CSE1L CYB5B UAP1 DERA ACIN1 RPS12 WDR18 KIFC1 SPAG7 CPSF6 SRSF10 CNOT3 MOB1B PPP1CB BABAM2 SEH1L CDC42BPA SNRNP200 INTS1 HNRNPR NIPSNAP2 TXLNA ALDH18A1 CPSF1 MAP7D3 PSPC1 CA2 RAB6A PI4KA KIF2C NPEPPS BAZ1B PCBP1 NOP14 ZNF318 RPL7A UTP4 THUMPD1 FAM3C COPS3 PSMA7 VDAC3 ARPC1B STUB1 DHRS7B AKAP13 PHF14 RBM12 DNM1L U2AF2 SNX4 RAN IFIT5 CMBL TIPRL TUFM ISOC1 RPS4X SF3B2 LPCAT1 MYBBP1A DDX21 CUL2 TUBGCP4 XPO5 NT5DC1 MTOR GNA13 PRPS2 WDR46 CSNK1A1 HSPA4 STAU1 GOLT1B RPA1 MYH9 NLE1 PLD3 TAGLN2 ANK2 ETFA U2SURP SEC61B RALY ZC3H18 EEF1E1 NAA50 PDE4DIP SLC25A6 CMTR1 GNAS API5 PPP4C ATP5PO RBBP6 SPEN TANC2 WASHC5 ELP3 SPR CPSF7 TTK NUDT21 DIS3 PREX1 AP2S1 GATAD2A LMNB1 RRAGC RAB9A KPNB1 AUP1 SMARCD2 TPI1 CUX1 ZNF518A NACA FERMT2 OGFR CD2AP TXNL1 H1-10 SEC24A ZBED4 CAPNS1 SLC25A19 DNAJC7 OCRL OXSR1 MOV10 NUP214 TRMT1L CYP51A1 AFG3L2 WDR81 TUBB PRPF40A OLA1 UTP20 NEDD4 USP36 NOL9 GRK6 DIMT1 CD2BP2 GSTK1 PSMD1 ARFGAP3 WDR82 RPS13 AP1B1 G6PD OTOP1 LARP1 HNRNPL SEC63 PGM1 SLC2A1 TRAP1 NOP56 RAB3GAP2 DNAJC19 SNRPB2 CSNK2A2 SLC25A1 MSTO1 WDR6 INF2 SKP2 NOC3L FUBP1 MYO6 PCMT1 SMAP1 STIM1 DDX18 CFAP20 MATR3 EIF4A1 BAX ASNS PSMC6 PCID2 POLR2A GOPC PARD3B FIGNL1 NDUFB6 EEF1A2 NDUFA6 VDAC2 EIF4E2 RPL9 MAOA DDX27 MDC1 GTF3C5 NUP93 RAP1B MT-CO2 NEK9 NIPSNAP1 TKT ACOT9 SRP54 PSMD8 DNAJC10 PHB2 UBFD1 NANS SLC35B2 RPLP1 DDX20 DOCK4 GPATCH1 RPL23 RPS19 PITPNB BRCA1 EPB41 DDT BCORL1 CAPZA2 TM9SF3 PGD RPL21 AP3M1 EBP MRTO4 GALNT7 SLC1A5 PSMA3 JPT1 AHCYL1 AP2A1 RRM1 ZNF281 SSB GTPBP1 RPL24 NUP107 DDX47 GHITM TAF9 RTKN RPS15 GFPT1 FUS ALDH9A1 DNAJC11 MAP3K6 WDR1 CRKL HNRNPA0 PDE3A DPP3 PSMA1 TOMM70 SCAMP1 KNOP1 ARHGDIA RAC1 MMGT1 NT5DC2 NOLC1 NCOR1 ORC3 NUFIP2 DIAPH1 PEF1 IMMT YWHAE RPL3 POLR3E RRBP1 BLM WAPL SUGP1 RUVBL1 ZSCAN9 G3BP1 ETFB DDB1 RACGAP1 EIF4G3 TOP2A PSMG2 EIF2S1 MAT2A SBF1 ZNF207 TMED10 RARS1 TM9SF2 CAB39 CHD4 RBBP4 MCCC1 MRPL37 GOSR1 SMC2 PRDX3 REEP5 UFC1 UBE2V1 ANXA2 CHD1 MGA GTF2I ACOT7 RPS14 COASY COG7 PRKACA PRP4K RSRC1 SUPT5H PHKA1 NELFB TFRC DDX51 MAPRE2 PRCC NUP50 EEFSEC HSDL2 IWS1 COPB2 SCAF4 TEX10 STX7 EPRS1 NOC4L ANXA7 STAM GTF3C1 TAF6 RO60 GMDS PPCS KHDRBS1 RPS6 ISYNA1 GYS1 HARS1 RPLP0 DDX3X COPG2 RPL13A PSMB2 ATAD3A RPS24 KTN1 RPL35A CCAR2 CCDC134 MGST3 PCNA GSR EIF4A3 RRAGA PSIP1 CISD1 H4C1 ZMYM4 VPS36 OSBPL8 COLGALT1 SF3B6 EEF1G RPS15A CDC37 GIT1 DCTN1 NUDT19 SERBP1 RANGAP1 ADPGK IMP4 YEATS2 CYB5R1 STRN4 RPL6 HLA-A ASS1 THOC2 CCT2 ZC3H11A AIMP2 CTNNBL1 DYNC1LI1 ATP5PB BCAP31 CBX5 PATL1 BLMH DNM2 RPL15 RBM27 VPS25 MYBL2 RBM39 DOCK5 MRPS27 GEMIN4 ADSL GEMIN5 CBX1 ITGA4 TMEM33 FLII PDLIM1 TMEM214 CKMT1A TWF1 POLR2B EIF3C MAPK9 ATP5F1C ATAD1 RAB11FIP1 UBN1 PA2G4 RDH11 UQCRC2 ENTR1 EHMT2 PDE12 VDAC1 RFC3 DDX1 ERLIN1 CHERP SKIC3 CALM2 PGRMC2 RAB8A PPP1R10 VPS13A EIF2S2 EIF4A2 CLIC4 FLNA HEATR3 GLMN UQCRFS1 S100A8 HNRNPUL1 GOT1 ZNF512 COX6C SERPINH1 FAF2 ADD3 CLASP1 ALDH7A1 CSNK2A1 RPA2 RIF1 MACROH2A2 UCHL1 ATAD2 ACAT1 POLD3 CNN3 RAB21 APOO SLC25A13 SDHA CTNNA1 FANCD2 YARS2 VPS29 EMSY DEK SSR4 PRPF19 TECR SPCS2 BTF3 KIF11 MARCHF5 GPATCH4 METTL13 MPC2 EMC3 UBA2 FASN CMYA5 STAT1 RPL18 TAF7 TIMM23 PSMC5 DDX56 LMAN2 ATP5MK VCP RBM25 MEPCE ASPH STIP1 SCYL3 ARF5 HNRNPK DVL3 TMED9 PDIA6 VPS52 CCT8 PSMA4 TBC1D4 S100A11 CORO1B CDIPT ABCD3 RNPEP EXOC6 SLC25A12 RHOT2 LBR ALDH5A1 RUVBL2 ADSS2 IARS2 YIF1B WIPI2 LDHB RANBP1 GNL3 FAM50A LIG3 OBI1 CBLL1 SNX9 PPAT PTPN11 LAS1L KNL1 NR2F2 RPL10 RPS21 NUP155 COPZ1 GTF3C4 HDAC2 SERPINA12 EHD1 RAB34 POLR3A HDAC1 BYSL MAPK3 SDAD1 TTN SUB1 SNW1 HIGD2A IDH1 UBE2O

Column: mmc10.xlsx-SAINT_NT_Analysis_ASF1A_vs_GFP-HEK293FT_Control_selection; mmc10.xlsx-SAINT_NT_Analysis_ASF1A_vs_NLS-HEK293FT_Control_selection
Genes (21): NACA YTHDF3 PCNP DVL3 ASF1A DVL2 CHAF1B HIRA CSTF2T NUCLEOLIN RIF1 SMCHD1 NPM1 NASP NSFL1C RBM27 MKI67 TXNL1 UBN1 HCFC1 UBN2

Column: mmc10.xlsx-PROSTAR_ASF1A_HU_filter_Log2FC-Protein_Name
Genes (1889): ARF5 ARFGAP3 USP39 SMCHD1 SUB1 NAA50 FDFT1 CARS2 NSFL1C NBAS PAFAH1B1 EMSY TTLL12 HNRNPU CHAF1A CDK13 HLCS ELAVL1 GATAD2A RPN2 NCKAP1 FIP1L1 PPP1CC COPS4 LRIF1 NCBP1 UQCRQ TADA3 NMT1 HSDL2 MSH6 GANAB PUS7L CFAP20 TUFM CHD1 LDHB DHX15 CSDE1 YEATS2 CTPS2 ATAD3A STMN1 ANP32A SNRPB TPP2 ZC3H13 RPL5 DVL3 SLC25A11 CASP8 MYO6 VDAC3 ABCE1 RER1 GOT1 PPP1CB PRP4K AKR1B1 HDAC2 FERMT2 SSR1 PRMT7 CBL BAX PIP4K2A BCORL1 CCDC134 FARSA CENPV RAB18 MTA1 RECQL YTHDF2 EXOC1 SON HBS1L SEC11A RPL31 OTUD5 TRIM25 UBAP2L PRPS2 RPS14 RPL12 VAMP3 FNDC3A TOP2B SF3A1 RAD50 GAPDH ATP5F1C CPNE1 IQGAP1 RBM34 TARDBP LEMD2 SPEN SUPT5H CDK9 ADSL OCIAD1 ARIH2 RASA1 CLIC4 POLDIP3 TMED10 COPZ1 NCOR2 NARS1 AP3S1 TBCB MAT2A WRNIP1 TPX2 YKT6 PAK4 GNAS POLDIP2 CLSPN S100A8 KPNB1 BCCIP PPIL1 IPO4 PDS5B WDR70 AHNAK CNDP2 HACD3 ELMOD2 ST13 GTSE1 ACADVL TNPO1 PDE12 RAB1A TRAPPC3 KATNAL2 UAP1 HNRNPD ATP5MG PSMA6 RPS6KA1 LRRC40 GATAD2B KRR1 ADK SF3B2 UTP4 DDX10 SMC1A CYRIB PPP4C GTPBP4 CHERP PRRC2B MORC2 NT5DC1 HIRA SERPINH1 XPO7 EIF3K ARFGAP2 MGST3 PLEKHG5 PUS7 SPTY2D1 WASHC5 CCT7 ALDH9A1 ARF3 UTP15 TBL2 DDRGK1 PAICS TMTC3 CKAP5 PSMB1 SNRNP200 FOXK1 PSME2 TSR1 TOPBP1 GLO1 WDR11 YWHAG EEF2 NOC3L MTCH2 MACROH2A2 TP53BP1 KIF2A CRKL SMAD2 RPA1 STAG2 ASF1A MYH9 MRPL21 PPP2CA LMAN2L CSNK2A2 RTKN SPAG7 EMC3 ATP5MJ SCCPDH ARCN1 NUP88 CSNK2B TRPS1 SKIC3 PSAT1 SUGT1 ARHGEF2 GDI1 CYB5B LIG3 AKR1A1 ATP1B1 ZBED4 SCO1 ATP6V1A HINT1 FLYWCH2 NELFCD DDT PSMD2 KRT18 ALG10 GPATCH1 NNT CFDP1 TAF1 RNASEH2B PLEC SLC25A13 RO60 ACTR10 TMCO1 CHID1 NAA15 TLK1 HELZ CGN COLGALT1 MRPL48 RPS29 MAVS BRI3BP ADNP XPO5 RSL1D1 MCM2 DDB1 EFTUD2 GMDS PSMC2 KPLCE PLS3 PRDX6 EXOC4 ZNF250 HNRNPM ACAD9 RPS6KA5 PSMB2 PHB2 MYBL2 SMAP1 STK26 NEK7 TOMM22 SQOR MPDU1 PRKCI PTPN1 DSP TMT1A NT5DC2 HNRNPAB SNX1 RP9 ARMC1 SMC4 STEEP1 RAB5C RBM33 ZMPSTE24 RPS2 LRRIQ1 RRP1 EMC7 PAIP1 GTF3C2 DHX9 HDHD5 MAPK9 RAN GTF3C4 YTHDF3 MTOR PAFAH1B3 DDX3X VPS26A LIG1 DLD RPS12 VDAC1 DDX39B SLC25A15 GFPT1 UBN1 GNA13 BSG ZC3H11A UBFD1 PPP2R5C BICRA CDCA5 DVL1 PSMD4 S100A11 KHDRBS1 ESYT2 ATG7 CPSF3 PRPF38B SYNCRIP HSP90AA1 UNC45A GSTK1 PRPF38A ITPR3 ADSS2 XPO1 EDC4 POLA1 SF3B3 PYGL ARID1B HEATR3 NIPSNAP1 FAF2 TSFM MRE11 ZDBF2 AHSA1 EMC4 SNRPC POP1 RPL35 PDCD6 DNTTIP2 CAMK2G RPL28 HUWE1 MLH1 ATP5F1E BCAP31 PYGB MBOAT7 CDIPT PREX1 ATP6V0A1 RRP1B RAB13 RPL17 CHAF1B HMGCS1 HNRNPF USO1 ZNF280C DCUN1D5 DHX29 DDX50 GFM1 HSPBP1 CABIN1 ERMP1 FAF1 PKM HSPA9 BZW2 MYH14 RAB2A KAT6A TXNL1 KIF11 SF3B1 PRDX3 LPCAT3 OXSR1 PCIF1 ACACA EP400 PTBP1 NUP205 PPFIA1 XRN1 LLGL1 LANCL1 DNAJC10 APOBEC3C CMAS MRPS11 FBLL1 BRIX1 CHORDC1 RHOG CYP51A1 PTBP2 TCOF1 IK INTS7 HSPA4 PRRC2C CDK4 CBX3 PIGS HSP90B1 YWHAH ARL8B SRSF11 PLS1 SNX2 CDC42 EIF3L SFPQ CCT4 PTPN23 POGZ RPF2 SLC25A19 CNOT9 ZC3H14 UTP14A ILF2 SRPRB COIL SCAF4 VPS35 SART3 DHX33 PGAM5 HNRNPA0 ACTN4 VPS52 MSH3 DIDO1 YWHAZ NOP2 LARS2 EMD RBBP4 SNRPE XRN2 CDAN1 SEC61B MPC2 ORC2 TMEM209 RPAP3 NRDE2 MDH2 NME1-NME2 RTF1 ABCB10 COPA EBP TRMT1L ORC4 CDC37 COPB2 SCAF1 HDAC1 OSBPL8 PSMD14 ARPC4 MAP1LC3B USP10 NIFK DDX24 THOC5 CCNB1 WDR3 RPL30 CCT2 VPS51 OAT CDKN2AIP CAMK2D BCAT2 NDUFS3 CKB NUCLEOLIN DNMT1 ADISSP DNAJC8 CUL2 TM9SF2 GPX8 SCYL2 ARFGEF2 CSTF2T ERLIN2 GYS1 EIF4A3 USP8 RPL19 PPWD1 NFATC2IP ABCF1 ARPC2 TRIP13 CDC73 PSPC1 POLR2B PSMD1 RPL6 TRIP12 BCKDK CCT6A RPS21 L3MBTL3 GPKOW KMT2C PPAN MIF TPD52L2 INTS12 DNAJC11 MDN1 CHD7 TERF2 ISYNA1 SLC16A1 USP48 KDM3B NDUFA9 CCT8 PUF60 PRMT1 AGL POLR3A ATP2B1 WARS1 RANBP1 ZMYM3 RRM1 CIP2A DIMT1 DDX42 ZCCHC3 CHMP4B MAP1B LDHA HACL1 TAF9 EIF2S3 MCM3AP ELP1 FUBP1 DDOST ANXA2 FSCN1 SAFB NUDT19 RB1 EEF1G PHF3 PATL1 SPTBN1 PELP1 NSD3 ADPGK MYCBP2 GMPPB DERL1 RACK1 KIF1A GPI NELFE GCLM SLC7A1 AP1G1 PPIL4 PSMG1 EIF4G1 PRCC INF2 TRIR PSMA1 TBCE KIF20B PDCD10 TRAP1 PA2G4 RPL24 GALNT7 NCLN VPS16 CLTC AK2 ATIC COX6C PTP4A1 ASNS DDX18 RAB8A RDH11 HNRNPA2B1 APOO ATP5F1A UBA1 ZNF451 MARK2 FLNB ARHGAP1 RSRC1 MAPRE1 TUBGCP3 GLS SKP2 POGLUT2 SDHB TIMM50 ZC3HAV1 KCTD12 MCTS1 NFRKB HSD17B4 IRS4 SEPTIN8 RPRD2 SEC62 CNP AP3M1 CPSF6 FAM3C COPS7B TWF1 SLC3A2 LYZ SULT1A1 COXFA4 NSUN2 RPL4 NUDC HADHB POLD3 NUP93 PFN1 TKT HDLBP BORCS7 EEF1A1 SDAD1 CANX SMU1 LMAN2 DCPH1 CPSF7 PCYOX1 TMEM214 TST RABL6 PLD3 PFKM NCAPG ECPAS GNL1 GNL3 MICU2 MYO1D MAPK1 NR3C1 SALL2 PTRH2 BAZ1A PNO1 PSMC5 HSP90AB1 GSTO1 POLR1E PSMD13 ILF3 EIF4A1 ALDOA MCM5 PWP2 THUMPD3 DAP3 PGM3 COMT PSMA3 CCDC22 DDX55 DDHD1 HNRNPA3 BTAF1 CRNKL1 SERPINB6 USP14 CEBPZ GPATCH4 MT-CO2 SOAT1 PRPF31 HNRNPH1 EPRS1 NAA35 CLPTM1 UBTF SUPV3L1 ACTR2 NOB1 AAAS DBF4 ASS1 DDX17 EXOSC3 PSMD8 DHCR24 SEC22B H1-10 DNM2 ESYT1 MAP2K1 TECR EIF2B2 ACIN1 STEAP3 VPS53 MOGS RAB5B PRKACA LENG8 FIGNL1 CDK1 LMF2 PTDSS1 ARAF APRT STK38 RPL36 MTA2 DYNC1H1 TOE1 COPS3 RAB3GAP2 PRPS1 RBM39 BZW1 RPL11 NSRP1 RPL15 SARS2 SKIC2 PFKL ANP32B CYCS SLFN11 DDX5 HNRNPUL1 PARP1 BPTF DSG1 TFRC GDPD1 NUFIP2 SUPT16H AP2B1 ATAD1 COG2 GTF3C1 RPL18A HK1 EIF3B RPL38 NOL6 NCAPD2 RUVBL2 DNAJC19 SMARCA1 GALNT2 HSPA8 DPY19L1 MATR3 PFAS AFG3L2 RECQL5 RRBP1 EIF3A NOC4L IFIT5 GON4L AARS2 MRPS24 MRPL37 LMNA PRKAG1 DBR1 SEC23B RPA3 MTDH TBC1D24 GCLC PAPOLA PKN1 STAU1 MAP7D3 PGK1 RRP8 MLEC RCC1 EIF3D PDPR VKORC1L1 SIN3A VIM RTRAF TASOR2 TSN STT3A LCLAT1 LAS1L HADHA AP1B1 ELOB TMEM205 KHSRP RPL14 RCC2 CUL1 MED1 RPS27 CCZ1 KTN1 KRI1 RFC4 SLTM KDM1A PPIA SMC2 TUBGCP4 PRC1 CTNNA1 ABCF2 ESS2 RPL7A MAGED2 WDR82 NACA GPRIN3 VPS29 MCCC2 ZNF516 MCM6 SEC23A SNX27 NPM3 PHAX KMT2A ETF1 SEC24A BCS1L RALY PPA1 PRRC2A PRDX2 ZRANB2 CSTF2 CNN3 UGGT1 CISD1 PDCD11 BLVRA GET4 RPS4X SNX9 ATRX UTP20 SRSF3 TMPO IGF2BP3 UGDH KIAA1671 ARID3B FAM50A NOL11 GDI2 TCERG1 FKBP8 SRP68 MACF1 RBM14 ETFA JAGN1 CSTF3 KYAT3 RBBP6 CPSF1 SATB1 RIC8A PSME1 YIF1B PCCA BOD1L1 RPL18 CAD NOLC1 RPL26 PDCD5 SYMPK EML4 METTL1 CCDC25 NAA25 NRDC SSR4 RRM2 PRPSAP1 VPS45 NUCKS1 CUL5 ACTR3 GPATCH11 FARSB RALA RTCA SLC25A1 H1-2 UTP18 EWSR1 ZNF512B RNPS1 POLR3B EMC1 RPL7 RPL22 NDUFA6 CDCA2 CNOT1 BARD1 RAD18 ACTR1B MSH2 EBNA1BP2 PFKP DDX21 CACYBP PRPF8 RPS28 CIT LPCAT1 VPS36 ACTR1A RBM27 HLA-A VCL GSPT1 VRK1 TRRAP COASY MED27 THRAP3 CORO1C TSLIG3A HAT1 PNP IMMT PSMC6 PAFAH1B2 PREP FTSJ3 HMGB1 NUP214 RBBP7 HACL2 DNM1L VAPB PRIM2 SNRPD1 PTCD3 RESF1 KIAA2013 HNRNPA1 PDCD4 EIF2S1 ATP5PB RUFY1 BLMH BLM CSNK1A1 PDIA3 SNAP23 DHCR7 RPS8 ALDH18A1 EXOC6 EPB41L2 RSRC2 DDX6 CAMSAP1 RIF1 GTF2F1 EPHX1 VAMP7 PRPF40A RPL34 UBR4 G6PD JUP USP36 STK39 EIF2S2 PSMC1 CAP1 RPS15A COPS5 ACO2 JUN PRPSAP2 PGD RPS26 RARS1 PGAM1 FAM169A RPL8 NDUFB6 ATP13A1 BIRC6 RUVBL1 ALDH5A1 CCNT1 CLUH CEP192 GMPS COPB1 SET SUGP2 ELMO2 USP7 WAPL RPN1 SAR1A LAMP1 AUP1 PABPC1 UBE2N SMG9 PHF8 PCID2 ZBTB2 PTBP3 THUMPD1 PRKAA1 PIK3C3 CKAP2 PRDX1 SSB DVL2 NAE1 TCP1 NLE1 HPRT1 JPH1 YARS1 NTMT1 ALDOC AQR FLNA ARF4 GNPNAT1 SFXN4 JPT1 HEATR1 USP9X THOC1 SFXN3 KIF22 RBSN ZNF638 NME3 PCNP SEH1L SSRP1 SVIL TARS1 PSMA7 PGM1 LRWD1 CLASP1 NOP58 FXR1 WDR46 ATP1B3 SERBP1 NVL IARS1 ATAD3B PRPF3 CCDC154 NAT10 ETFB RPL13A INTS1 PPIB STX12 TOMM20 CKAP4 GCN1 ACLY EEA1 VPS25 EXOSC10 SND1 RAC1 HK2 PANK2 EIF3H FAM162A PSMA4 NONO UROD MPG YWHAB NAMPT MYO1C RRAGA CTNNBL1 NUP107 DCXR NUP85 AP1M1 ACAT1 CYC1 PPAT ENO1 PI4KA CIAPIN1 STX7 P4HB CBS CYB5R1 RNF168 NCOA3 UBE2O PPP6C EIF3C SNF8 NIPSNAP2 DHX30 BRCA1 TOP2A NUP155 SWAP70 KIF24 GBE1 SPAG9 TWF2 NUP153 WDR6 CCDC71L GOT2 PDK3 AP2A2 WDR75 GNAI3 VAT1 RPS16 FECH SLC1A5 DDX52 FASN HMGB3 SART1 SLC25A5 MDH1 BTF3 MOB1B PLCG1 ELP3 MCM3 ZNF384 IMP4 GART TARS2 BMS1 DCD PTPN11 SAE1 YME1L1 RPL21 LTA4H PGM2 TOX4 MAP2K3 NUDT21 DYNC1LI1 RFX5 AIMP2 TJP1 ISOC1 RBM12 PDLIM1 RBM28 G3BP1 TFIP11 VCPIP1 DDX23 SLC38A2 ABCD3 RNMT RAB1B PPP2R5D RPL29 AMPD2 TLN1 XRCC5 TIMM23 EIF2A SRM PHF2 NUP210 VDAC2 SAFB2 DNAJC7 TRMT1 ZHX1 HARS1 RPL23A VCP LYAR CDK5RAP3 ATG2B EPB41L3 APEX1 SLC25A12 XPNPEP1 TOR1A URB2 SEC13 IPO7 RHOT2 RAB35 CPNE3 ANXA6 DDX56 AHCY ZFR SDHA FABP5 NAPA ZFP82 FKBP11 SF3A3 SHMT2 TPI1 TIPRL CKMT1A EHD4 GTF3C5 RPS25 CNOT3 SGO1 DNAAF5 ZNF318 U2AF2 ATP5MK SLU7 IPO5 DKC1 KARS1 FMR1 GNL2 FBXO22 ZNF281 KNOP1 SLC4A1AP AHCYL1 DCUN1D4 GLMN MACROH2A1 PSMD7 AAR2 FKBP4 SFXN1 PRMT5 MSN CDK12 LCP1 NF1 PSMD3 GFUS PSME3 KAT7 ORC3 MGA VAPA GTF2I SREK1 FLII ARL6IP5 SRSF10 ECI1 ARID4A GSK3A RHEB NOC2L MYO1B TXNRD1 RPS23 DNAH1 ERLIN1 SRP54 SF3B6 SMARCA2 HSPA1A PHB1 EIF2AK2 RPL13 CBX5 SACM1L UNG TBC1D4 PICALM SERPINB1 HNRNPK HNRNPC VTA1 CSK MAGT1 PPCS LARP1 RAB3GAP1 FHL1 LAMTOR1 ANKRD36C ZMYM2 MRPS2 JADE3 PDE3A FANCI SRRM2 CD2AP PITPNB FASTKD4 DIS3 FLNC PPM1G RPLP0 RPS19 KPNA2 LETM1 AP3D1 HSPD1 BOP1 PRKCA RFC5 TMEM43 PPP1CA RAB21 HIRIP3 CHAMP1 IARS2 KIF23 EEF1E1 SUGP1 RPS24 TOP1 FBL NSF CLN6 RPL10A NIP7 PSMG2 ATP5MF EMG1 KIF18B MIPEP TUBB PPP2R1A ALKBH5 TRABD NOL10 IPO9 REEP5 UQCRC2 ANGEL2 CCAR1 LIN54 NSUN5 EEF1A2 PDS5A MTX1 TAGLN2 MEPCE RPS7 EIF3M PITRM1 ZNF185 SCAMP3 SNRPB2 PRKDC PC RBM20 OCIAD2 MDC1 COL6A3 OSBP RAB10 CRYZ RCL1 RPS6 YWHAQ AP2A1 U2SURP RAB4A COX4I1 SNU13 WBP11 SLC2A1 WDR18 SURF4 ANXA5 NASP KPRP DDX47 TYMS SMS RPL23 DCDC1 RHOA ASF1B RAB34 RPS5 CALM2 NDUFA13 PPP5C OGT LMNB1 H2AZ2 DAD1 GTPBP1 COPG1 DYNLL1 ARHGDIA CFAP91 ALDH7A1 CLINT1 RDH14 TUBG1 LRPPRC UTP6 TEX10 SLC25A3 PDXK IGF2BP1 CD2BP2 FUS KIFBP ZGRF1 RPS11 PSME3IP1 ATAD2 RBM10 ACOT9 RBM26 MYBBP1A PTPA CAND1 CLIC1 ARGLU1 RPL3 CA2 TUBGCP2 ZPR1 OLA1 ILKAP UGP2 MPP1 GAPVD1 NSUN4 DHRS7B EIF4G2 DCAKD PRIM1 KIFC1 STT3B DDX39A RAB14 EXOSC9 AP3B1 RFC2 RPS9 IKBIP TIMM44 SRPK1 HSPH1 MRTO4 LUC7L3 EIF5B RPL7L1 CUL3 NANS PSMD12 CMYA5 WASHC4 VARS1 RRP12 ALDH2 BAZ1B WARS2 SLC19A1 GPN1 CHD8 SMARCAD1 KIF5B GLUD1 ADH5 EXOSC5 EIF3F SMARCA5 HJURP PRMT3 CWF19L1 CYFIP1 RNPEP CDK5 PKN2 CYB5R3 SEC61A1 SNRPD3 EIF4E2 DPP3 RPS3 MARK3 CHD4 DEK ADAR EIF2B1 PHGDH NPM1 UBN2 ATAD5 CMBL ATP5F1B PRAF2 PIP RPL32 COA3 NELFA PSAP SAP30BP RANGAP1 MIDEAS EZR UBE2S TMEM33 NCKAP5 MRPS27 KNL1 CAPN1 DDX27 EIF3E PLEKHA6 PHF21A HNRNPL WDR1 MBD1 UPF1 SNX5 TALDO1 NDUFS2 HNRNPR RPS13 DIAPH1 CDK3 CSE1L CLASRP PCNA WDR36 PSMD11 ACOT7 XIRP2 AP2S1 YARS2 TMX1 ZMYM4 FDPS GPD2 THOC2 HCFC1 NOP56 RPL35A RDX STIP1 NXF1 RBM17 GHITM YWHAE ATXN2L RTN3 SPDL1 SLC25A6 ECHDC1 MTCH1 UBE2M AHCTF1 CAPN2 TMED9 ANLN AP2M1 KIF2C ATP1A1 CAPNS1 IDH1 RPSA BBX ERO1A AIFM1 NSDHL TTF1 DPM1 ME2 OTUB1 SORD ACSL3 GSTM3 DARS1 RPS18 LRRC59 CCT5 ACSS1 CCDC47 PCMT1 SLC25A4 DNAJB1 HLTF ESD SQSTM1 ATP5PO TK1 NOL9 IWS1 NOP14 UQCC1 POLD1 GOLGB1 TCF20 GEMIN5 PRDM15 ARL2 NPEPPS CARM1 FAM120A RPL10 ALG5 NBN ABCC4 AFDN PCBP1 TNIK SMARCA4 CYFIP2 BYSL MAZ GNA11 DDX20 STRBP RPA2 PPP2R2A FEN1 GTF2F2 SMARCD2 SEC24C NELFB TM9SF3 SPCS2 PSMC4 CAPZA1 TIGAR ARID1A LBR PRPF6 DDX54 POFUT1 GSTZ1 BABAM2 CLTCL1 PAK2 RFC3 RPL27 GLG1 STAT1 HELLS ACACB PITPNA NCOR1 LEMD3 OBI1 NR2C2 ARF6 CBR1 FANCD2 PALLD GOSR1 RAB5A ATP2A2 SLC35B2 ELF2 FKBP5 ATP5ME RAB6A SYNGAP1 ANXA1 BROX LMAN1 CTTN GSR NEK9 WDR43 PABPC4 RPS10 NLRP1 DHX38 PIP5K1A S100A9 AURKB TBL3 DERA SNW1 UBA2 MAP4 COQ8A API5 SRCAP HP1BP3 NAP1L1 SETX MEF2D LARS1 CMTR1 PIAS2 COPS2 ASCC3 TDRD9 OCRL FN3KRP PHIP NKRF AARS1 ERH POLR2A SRBD1 USP24 COPG2 APBB1 DRG2 PDIA4 DARS2 PSMB5 COPS7A ERCC5 MTREX WIZ SDE2 THEM6 RNF169 SF1 MCM4 RPS20 ARL8A PSMB3 TOR1AIP1 PES1 ARHGAP19 TRIM28 SGPL1 BRD9 KMT2D RBM25 PSIP1 PPP1R10 MTHFD1 HIGD1A CAPZA2 MLLT6 PUM3 HSPA4L DHX16 SMC3 ANXA7 GOSR2 ARPC1B GRAMD1A UTRN H4C1 HSD17B12 CBX1 ATP6V1H DDX51 XAB2 MCM7 SEC63 CBLL1 NR2F2 AGPS SAMM50 WDHD1 MKI67 TMEM165 FLOT1 CTPS1 H1-4 CUL4B SRP14 BRD4 DCAF7 NUP50 PLRG1 RAB7A LDAH RANBP2 KPNA3 EIF5A NT5C2 PLOD2 BTBD8 PEF1 PGRMC2 BLVRB SUPT6H ARL1 FHOD3 DSC1 CTH MTHFD1L STAT5B CCAR2 BCLAF1 ADD3 UFL1 RPL9 FXR2 TMED7 ECH1 TOMM40 ACTL6A C11orf58 EIF4A2 TRIM33 MCCC1 DRG1 PDK1 BTF3L4 ARPC3 HM13 GNE CDK2 PDIA6 SRPRA TP53RK CDK5RAP1 MRPS30 SARNP TP53 SNTB2 CISD2 SUCLA2 TONSL XRCC6 MYH10 ZNF605 PSMD6 PSMA2 TAF6 ALDH3A2 ZNF207 SNX4 SNRPD2 SIRT2 ZNF687 IBTK SEC31A TAF4

Column: mmc10.xlsx-PROSTAR_ASF1A_HU_Outlier_list-Protein_Name
Genes (32): DPY19L1 ANP32A MARK2 SMARCA2 RPL31 EXOC4 BLVRB SIRT2 DCAF7 GOLGB1 AARS2 CLTCL1 FAM169A ZC3H13 TDRD9 SVIL ATP5F1E KIF24 DNAH1 FN3KRP RPA3 PSMC4 TUBG1 PPA1 TONSL ZPR1 PDIA3 DSC1 PSMA2 DCDC1 PAFAH1B2 ZBED4
